Paper: PMC12629802 (part 2 of 2)
Gene lists read by software from the paper's tables and supplementary files (Rummagene). Names were converted to human gene symbols, whatever the organism studied; row order is not kept.

Column: mmc2.xlsx-1H6-15-NKCE_vs_1H6-NKCE-Table_S1_The_list_of_DEGs_in_this_study
Genes (981): A2M, ABCB1, ABCD2, ABCG1, ABLIM1, ABTB1, ABTB2, ACE, ACHE, ACKR3, ACOD1, ACOT7, ACOXL, ACSF2, ACTR1B, ADAM19, ADAM33, ADAMTS1, ADAMTS10, ADAMTS6, ADARB1, ADARB2, ADGRD1, ADGRG3, ADGRL1, ADHFE1, ADORA2B, ADPRM, AFF3, AGBL5, AGPAT4, AGTRAP, AHI1, AHRR, AIF1, AK1, AK2, ALCAM, ALDH1A2, AMIGO3, ANGPTL6, ANKRD35, ANKRD9, ANO9, ANTXR1, APBB2, APLF, ARHGAP11A, ARHGAP29, ARHGAP8, ARHGEF26, ARHGEF28, ARID3B, ARK2C, ARL6, ARMH1, ARNT2, ARPP21, ARRDC2, ASB13, ATP1B1, ATP8B4, ATXN1, AUNIP, AVPI1, B3GALNT1, B4GALT2, BACH2, BAK1, BBOF1, BBS1, BCAR3, BCL11A, BCL2L11, BCL6, BEND5, BEST1, BEST4, BEX2, BEX3, BGLAP, BHLHA15, BHLHE41, BICDL1, BIRC3, BMERB1, BMF, BNIP3L, BORCS6, BRCA1, BRME1, BTBD19, C11orf96, C16orf86, C18orf54, C1QA, C1QB, C1QTNF3, C1R, C1orf54, C3orf18, C3orf52, C9, CA2, CABLES1, CADM1, CADM2, CALCOCO1, CAPN12, CARMIL3, CASP5, CAV1, CCDC146, CCDC163, CCDC191, CCL1, CCL15, CCL18, CCL20, CCL23, CCL24, CCL3, CCL3L3, CCL4, CCL4L2, CCNB2, CCND2, CCND3, CCNG2, CCR1, CCR5, CCR7, CD14, CD160, CD163, CD1A, CD1B, CD1C, CD1D, CD1E, CD200R1, CD209, CD226, CD27, CD300E, CD300LB, CD320, CD36, CD4, CD40LG, CD48, CD5, CD52, CD6, CD72, CD79A, CD82, CD83, CD84, CD9, CDA, CDC45, CDC6, CDH2, CDHR1, CDHR3, CDHR5, CDKN2A, CDS1, CDT1, CEACAM1, CEBPB, CEBPD, CEMIP, CENPK, CENPQ, CGAS, CHAF1A, CHEK1, CHI3L1, CHPF, CHRM3, CHST15, CHST2, CHST7, CHSY1, CIMAP2, CIP2A, CISD3, CISH, CKAP2L, CLCF1, CLDND1, CLEC10A, CLEC11A, CLEC4D, CLEC5A, CLEC6A, CLEC7A, CLIC5, CLSPN, CLU, CMKLR1, COL1A2, COL9A2, COLGALT2, CPM, CPVL, CPXM1, CREB5, CRIP1, CRISPLD1, CRTAM, CRYBG2, CSF1R, CSGALNACT1, CST6, CTAGE4, CTSF, CXCL10, CXCL11, CXCL5, CXCR4, CXCR6, CXXC5, CYBB, CYP27A1, CYP2E1, CYP2S1, CYS1, CYSLTR1, CYTIP, DAPK2, DCUN1D3, DDIT3, DDIT4, DDIT4L, DENND10, DERL3, DESI1, DGKG, DGKK, DHFR2, DHRS3, DHRS9, DIXDC1, DKK3, DLL3, DNAAF3, DNAH10, DNAI3, DNTT, DOCK3, DOK4, DPEP2, DPP4, DPYD, DRAXIN, DTHD1, DTL, DTWD2, DTX1, DUSP16, DUSP18, DYNC2H1, DYRK1B, E2F1, EDN1, EEIG1, EEPD1, EFHC1, EFHC2, EFNA1, EFNA4, EGFL6, EGR1, EGR4, EHD3, ELAVL4, ELOVL4, ELOVL6, EME1, EML5, ENC1, ENDOD1, ENPP3, ENPP6, EPAS1, EPHA4, EPHB6, EPOP, EPS8, ERI1, ERN1, ESPL1, ETV5, EVI2B, FAH, FAM117B, FAM131C, FAM227B, FANCD2, FASLG, FAT1, FAXDC2, FBLN2, FBP1, FBXO2, FBXO27, FBXO32, FBXW8, FCER2, FCGR3A, FCGR3B, FCHO1, FCMR, FCRL3, FCRL6, FES, FFAR2, FGF22, FGFBP2, FGFR1, FGL2, FGR, FHIT, FKBP11, FLOT1, FLT1, FNDC9, FOS, FOSL1, FOXB1, FOXP1, FPR3, FRAS1, FRMD3, FRMD4B, FSTL3, FURIN, FUT7, FXYD7, GALR2, GALT, GAS2L1, GAS6, GATA3, GBP6, GCNT4, GEM, GFOD1, GFPT2, GIMAP1-GIMAP5, GINS2, GINS4, GLCCI1, GLI3, GMPPB, GNAL, GNG4, GNLY, GNPNAT1, GOLGA8F, GOLGA8O, GPA33, GPAT3, GPC2, GPC4, GPNMB, GPR141, GPR171, GPR27, GPR34, GPR82, GPR84, GPR88, GPRC5C, GPRIN1, GPT2, GPX3, GPX4, GRAMD1B, GRAMD1C, GRK4, GRM5, GSN, GSTM2, GTPBP8, GZMA, GZMB, GZMH, H2BC9, HAVCR2, HBA1, HBA2, HBEGF, HCAR2, HCAR3, HDAC5, HECTD2, HECW2, HES4, HES5, HEY1, HHIP, HID1, HILPDA, HLA-DMA, HLA-DMB, HLA-DQA1, HLA-DQA2, HLA-DQB2, HLA-DRA, HMGA1, HMGN5, HNRNPAB, HOXA11, HOXA7, HPSE, HS3ST1, HS6ST2, HSD11B1, HSPA13, HSPA2, HVCN1, ID1, ID3, IDO2, IER5L, IFIT3, IFNG, IFT81, IGFBP2, IGFBP4, IGFBP7, IGSF9, IKBIP, IL10, IL11RA, IL12B, IL16, IL17D, IL17F, IL1R1, IL1R2, IL1RAP, IL21R, IL22, IL23R, IL27RA, IL2RA, IL33R, IL5, IL9R, INAFM2, INAVA, ING4, INHBA, INPP5A, INPP5F, INSIG1, IRAG2, IRAK2, ITGA6, ITGB3, ITGB8, ITM2A, ITM2C, ITPRIPL1, ITSN1, IVNS1ABP, IZUMO4, JAM2, JAML, JPT2, KANTR, KATNAL2, KCNA3, KCNK15, KCNN1, KCNQ2, KDELR2, KDELR3, KHDRBS3, KIF13A, KIF19, KIF1C, KIF20A, KIT, KLF1, KLF10, KLF4, KLF7, KLHL11, KLHL24, KLRG1, KMO, KRABD3, KRT1, KRT81, KRT86, L1CAM, LAG3, LAIR2, LAPTM4B, LAX1, LAYN, LEF1, LFNG, LGALS2, LGALS3, LGR6, LIF, LIMK2, LIMS2, LIN28B, LIN7C, LMAN1, LMNB1, LMO4, LOC102723996, LPCAT2, LPCAT3, LRP8, LRRC70, LRRC75A, LRRK2, LSP1, LST1, LTA, LTB, LY9, LYRM9, LYZ, MAP1A, MAP3K6, MARCO, MCEMP1, MCM10, MCM2, MCM4, MDK, METRN, MFGE8, MFHAS1, MGAT1, MGAT2, MICAL2, MITF, MKRN3, MME, MMP12, MMP7, MNDA, MPEG1, MPZL2, MRAS, MRC1, MREG, MS4A1, MT1A, MT1G, MT1M, MTAP, MTSS1, MUCL1, MXD4, MXI1, MYB, MYBL1, MYDGF, MYEF2, MYL11, MYO1A, MYO1C, MYOF, MYRF, MYT1, N4BP3, NABP1, NAP1L2, NAP1L5, NCF1, NCF2, NCKAP5L, NCR3, NCS1, NDFIP2, NECTIN3, NEIL3, NELL2, NEURL1, NFE2L3, NFIX, NIPAL4, NKD2, NKX2-5, NLGN4Y, NLRC5, NLRP2, NME8, NOTCH4, NPDC1, NPM3, NREP, NRG4, NRP1, NTRK2, NUDCD1, NUDT11, NUDT12, NXPH4, OCSTAMP, OGN, OLFM2, OLFML2B, OLR1, ORC1, ORMDL3, OSBPL7, OSM, OSR2, P2RX5, P2RY8, PALD1, PAOX, PAQR6, PARD3, PATL2, PAX6, PCDHGA8, PCDHGB4, PCED1A, PCED1B, PCLAF, PCSK4, PDCD4, PDE4B, PDE6G, PDE7B, PDGFRB, PDIA4, PDIA5, PDLIM4, PDPN, PER1, PEX5L, PHETA1, PHLDA1, PHLDB1, PIGV, PIGW, PIK3AP1, PIK3IP1, PIK3R6, PINK1, PIPOX, PIR, PKD2, PKMYT1, PLA2G6, PLAC8, PLBD1, PLCH1, PLCXD2, PLD4, PLK1, PLK3, PLK4, PLOD2, PLSCR1, PLXNA4, PMEPA1, PMF1-BGLAP, POC1B, PODXL2, POGLUT2, POGLUT3, POLQ, POLR3G, POLR3H, POPDC2, POU3F1, PPARG, PPM1H, PPM1M, PPP1R1C, PPP1R9A, PPP2R2B, PRAG1, PRDM1, PRDX4, PROB1, PRR33, PRRT4, PRSS21, PRSS23, PSD, PSMC3IP, PTGER2, PTGER3, PTH2R, PTMS, PTPRB, PTPRCAP, PTPRK, PTPRO, PTX3, PVR, PXDN, PYHIN1, QPCT, RAB13, RAB30, RAB3D, RAB7B, RAB9A, RAG1, RAG2, RAI14, RAMP1, RARA, RASA3, RASGEF1A, RASGEF1B, RASGRP2, RASSF4, RBKS, RBMS2, RBPMS2, RCAN2, RCBTB2, RDH10, RECQL4, REL, RFC3, RFLNB, RFX2, RFX3, RGCC, RGPD1, RGPD2, RILP, RNASE4, RNF125, RNF152, RNF157, RNF19B, RORC, RPP25, RPS6KA5, RSPH3, RTN1, S100A13, SAMHD1, SAPCD2, SARDH, SCARB1, SCIMP, SCML4, SCN2A, SCUBE3, SEC14L2, SEC24D, SEC61A1, SEPTIN4, SEPTIN9, SERPINB2, SERPINE1, SERPINF1, SERPINH1, SESN1, SESN3, SETBP1, SFXN1, SGCB, SGK1, SGSH, SH3BP5, SHTN1, SIPA1L2, SIT1, SKA1, SLAMF1, SLC15A3, SLC16A13, SLC16A3, SLC19A1, SLC1A5, SLC25A15, SLC25A22, SLC27A2, SLC28A3, SLC38A5, SLC39A14, SLC39A7, SLC4A10, SLC67A1, SLC75A1, SLCO2B1, SLFN11, SLFN13, SLIT1, SMAD3, SMARCD3, SMC1B, SMPD3, SMPDL3A, SMS, SNAP25, SNCA, SOCS2, SORL1, SOX4, SPACA9, SPATC1, SPECC1, SPINK2, SPNS3, SPON2, SPTAN1, SPTBN1, SPTSSB, SRD5A1, SRGAP3, SRPRB, SSBP2, SSR1, SSR3, ST14, ST3GAL6, ST8SIA6, STAG3, STAT5A, STEAP1, STIL, STIP1, STRIP2, STX3, SULF2, SURF4, SUSD1, SYNPO2, SYP, SYT15, SYTL3, TAMALIN, TCEAL4, TCF19, TCF7, TCF7L2, TCP11L2, TEDC2, TENT5C, TESC, TET1, TET3, TFEB, TGFB1, TGFBI, TGM5, THBS1, THBS3, TIAM2, TIFAB, TIGD6, TIGIT, TIMP3, TJP2, TK1, TLCD3A, TLR9, TMEM107, TMEM163, TMEM200A, TMEM201, TMEM229B, TMEM255A, TMEM273, TMEM52B, TMEM54, TMEM80, TMEM86A, TMEM88, TMEM91, TNFRSF21, TNFRSF6B, TNFSF10, TNFSF11, TNFSF12, TNFSF14, TNIP1, TONSL, TOR4A, TP53I3, TPM2, TPM4, TPRG1, TRAT1, TRIM22, TRIM9, TRPV1, TRPV6, TSC22D3, TSHZ3, TSPAN7, TTBK1, TTC7B, TTLL7, TUBB3, TUFT1, TUSC1, TWSG1, TXNDC5, UBASH3A, UBD, UCHL1, UGT3A2, UGT8, VANGL1, VASH1, VCAM1, VIPR1, VNN1, VNN2, VSIR, WDR76, WDSUB1, WHRN, WNT11, WT1, XCL1, XCL2, XRCC2, XYLT1, YPEL3, YPEL4, ZACN, ZBED2, ZBED3, ZBTB18, ZBTB20, ZBTB22, ZBTB26, ZBTB32, ZC2HC1C, ZDHHC18, ZFHX2, ZFP14, ZGRF1, ZKSCAN7, ZNF10, ZNF165, ZNF226, ZNF234, ZNF257, ZNF280B, ZNF34, ZNF366, ZNF367, ZNF385A, ZNF419, ZNF423, ZNF443, ZNF462, ZNF530, ZNF541, ZNF543, ZNF618, ZNF683, ZNF704, ZNF711, ZNF724, ZNF773, ZNF821, ZNF827, ZNRF1, ZP3, ZSCAN2, ZSWIM1, ZWINT

Column: mmc2.xlsx-1H6-15-NKCE_vs_1H6-NKCE-Unnamed_1
Genes (983): A2M, ABCB1, ABCD2, ABCG1, ABLIM1, ABTB1, ABTB2, ACE, ACHE, ACKR3, ACOD1, ACOT7, ACOXL, ACSF2, ACTR1B, ADAM19, ADAM33, ADAMTS1, ADAMTS10, ADAMTS6, ADARB1, ADARB2, ADGRD1, ADGRG3, ADGRL1, ADHFE1, ADORA2B, ADPRM, AFF3, AGBL5, AGPAT4, AGTRAP, AHI1, AHRR, AIF1, AK1, AK2, ALCAM, ALDH1A2, AMIGO3, ANGPTL6, ANKRD35, ANKRD9, ANO9, ANTXR1, APBB2, APLF, ARHGAP11A, ARHGAP29, ARHGAP8, ARHGEF26, ARHGEF28, ARID3B, ARK2C, ARL6, ARMH1, ARNT2, ARPP21, ARRDC2, ASB13, ATP1B1, ATP8B4, ATXN1, AUNIP, AVPI1, B3GALNT1, B4GALT2, BACH2, BAK1, BBOF1, BBS1, BCAR3, BCL11A, BCL2L11, BCL6, BEND5, BEST1, BEST4, BEX2, BEX3, BGLAP, BHLHA15, BHLHE41, BICDL1, BIRC3, BMERB1, BMF, BNIP3L, BORCS6, BRCA1, BRME1, BTBD19, C11orf96, C16orf86, C18orf54, C1QA, C1QB, C1QTNF3, C1R, C1orf54, C3orf18, C3orf52, C9, CA2, CABLES1, CADM1, CADM2, CALCOCO1, CAPN12, CARMIL3, CASP5, CAV1, CCDC146, CCDC163, CCDC191, CCL1, CCL15, CCL18, CCL20, CCL23, CCL24, CCL3, CCL3L3, CCL4, CCL4L2, CCNB2, CCND2, CCND3, CCNG2, CCR1, CCR5, CCR7, CD14, CD160, CD163, CD1A, CD1B, CD1C, CD1D, CD1E, CD200R1, CD209, CD226, CD27, CD300E, CD300LB, CD320, CD36, CD4, CD40LG, CD48, CD5, CD52, CD6, CD72, CD79A, CD82, CD83, CD84, CD9, CDA, CDC45, CDC6, CDH2, CDHR1, CDHR3, CDHR5, CDKN2A, CDS1, CDT1, CEACAM1, CEBPB, CEBPD, CEMIP, CENPK, CENPQ, CGAS, CHAF1A, CHEK1, CHI3L1, CHPF, CHRM3, CHST15, CHST2, CHST7, CHSY1, CIMAP2, CIP2A, CISD3, CISH, CKAP2L, CLCF1, CLDND1, CLEC10A, CLEC11A, CLEC4D, CLEC5A, CLEC6A, CLEC7A, CLIC5, CLSPN, CLU, CMKLR1, COL1A2, COL9A2, COLGALT2, CPM, CPVL, CPXM1, CREB5, CRIP1, CRISPLD1, CRTAM, CRYBG2, CSF1R, CSGALNACT1, CST6, CTAGE4, CTSF, CXCL10, CXCL11, CXCL5, CXCR4, CXCR6, CXXC5, CYBB, CYP27A1, CYP2E1, CYP2S1, CYS1, CYSLTR1, CYTIP, DAPK2, DCUN1D3, DDIT3, DDIT4, DDIT4L, DENND10, DERL3, DESI1, DGKG, DGKK, DHFR, DHFR2, DHRS3, DHRS9, DIXDC1, DKK3, DLL3, DNAAF3, DNAH10, DNAI3, DNTT, DOCK3, DOK4, DPEP2, DPP4, DPYD, DRAXIN, DTHD1, DTL, DTWD2, DTX1, DUSP16, DUSP18, DYNC2H1, DYRK1B, E2F1, EDN1, EEIG1, EEPD1, EFHC1, EFHC2, EFNA1, EFNA4, EGFL6, EGR1, EGR4, EHD3, ELAVL4, ELOVL4, ELOVL6, EME1, EML5, ENC1, ENDOD1, ENPP3, ENPP6, EPAS1, EPHA4, EPHB6, EPOP, EPS8, ERI1, ERN1, ESPL1, ETV5, EVI2B, FAH, FAM117B, FAM131C, FAM227B, FANCD2, FASLG, FAT1, FAXDC2, FBLN2, FBP1, FBXO2, FBXO27, FBXO32, FBXW8, FCER2, FCGR3A, FCGR3B, FCHO1, FCMR, FCRL3, FCRL6, FES, FFAR2, FGF22, FGFBP2, FGFR1, FGL2, FGR, FHIT, FKBP11, FLOT1, FLT1, FNDC9, FOS, FOSL1, FOXB1, FOXP1, FPR3, FRAS1, FRMD3, FRMD4B, FSTL3, FURIN, FUT7, FXYD7, GALR2, GALT, GAS2L1, GAS6, GATA3, GBP6, GCNT4, GEM, GFOD1, GFPT2, GIMAP1-GIMAP5, GINS2, GINS4, GLCCI1, GLI3, GMPPB, GNAL, GNG4, GNLY, GNPNAT1, GOLGA8F, GOLGA8O, GPA33, GPAT3, GPC2, GPC4, GPNMB, GPR141, GPR171, GPR27, GPR34, GPR82, GPR84, GPR88, GPRC5C, GPRIN1, GPT2, GPX3, GPX4, GRAMD1B, GRAMD1C, GRK4, GRM5, GSN, GSTM2, GTPBP8, GZMA, GZMB, GZMH, H2BC9, HAVCR2, HBA1, HBA2, HBEGF, HCAR2, HCAR3, HDAC5, HECTD2, HECW2, HES4, HES5, HEY1, HHIP, HID1, HILPDA, HLA-DMA, HLA-DMB, HLA-DQA1, HLA-DQA2, HLA-DQB2, HLA-DRA, HMGA1, HMGN5, HNRNPAB, HOXA11, HOXA7, HPSE, HS3ST1, HS6ST2, HSD11B1, HSPA13, HSPA2, HVCN1, ID1, ID3, IDO2, IER5L, IFIT3, IFNG, IFT81, IGFBP2, IGFBP4, IGFBP7, IGSF9, IKBIP, IL10, IL11RA, IL12B, IL16, IL17D, IL17F, IL1R1, IL1R2, IL1RAP, IL21R, IL22, IL23R, IL27RA, IL2RA, IL33R, IL5, IL9R, INAFM2, INAVA, ING4, INHBA, INPP5A, INPP5F, INSIG1, IRAG2, IRAK2, ITGA6, ITGB3, ITGB8, ITM2A, ITM2C, ITPRIPL1, ITSN1, IVNS1ABP, IZUMO4, JAM2, JAML, JPT2, KANTR, KATNAL2, KCNA3, KCNK15, KCNN1, KCNQ2, KDELR2, KDELR3, KHDRBS3, KIF13A, KIF19, KIF1C, KIF20A, KIT, KLF1, KLF10, KLF4, KLF7, KLHL11, KLHL24, KLRC4-KLRK1, KLRG1, KMO, KRABD3, KRT1, KRT81, KRT86, L1CAM, LAG3, LAIR2, LAPTM4B, LAX1, LAYN, LEF1, LFNG, LGALS2, LGALS3, LGR6, LIF, LIMK2, LIMS2, LIN28B, LIN7C, LMAN1, LMNB1, LMO4, LPCAT2, LPCAT3, LRP8, LRRC70, LRRC75A, LRRK2, LSP1, LST1, LTA, LTB, LY9, LYRM9, LYZ, MAP1A, MAP3K6, MARCO, MCEMP1, MCM10, MCM2, MCM4, MDK, METRN, MFGE8, MFHAS1, MGAT1, MGAT2, MICAL2, MITF, MKRN3, MME, MMP12, MMP7, MNDA, MPEG1, MPZL2, MRAS, MRC1, MREG, MS4A1, MT1A, MT1G, MT1M, MTAP, MTSS1, MUCL1, MXD4, MXI1, MYB, MYBL1, MYDGF, MYEF2, MYL11, MYO1A, MYO1C, MYOF, MYRF, MYT1, N4BP3, NABP1, NAP1L2, NAP1L5, NCF1, NCF2, NCKAP5L, NCR3, NCS1, NDFIP2, NECTIN3, NEIL3, NELL2, NEURL1, NFE2L3, NFIX, NIPAL4, NKD2, NKX2-5, NLGN4Y, NLRC5, NLRP2, NME8, NOTCH4, NPDC1, NPM3, NREP, NRG4, NRP1, NTRK2, NUDCD1, NUDT11, NUDT12, NXPH4, OCSTAMP, OGN, OLFM2, OLFML2B, OLR1, ORC1, ORMDL3, OSBPL7, OSM, OSR2, P2RX5, P2RY8, PALD1, PAOX, PAQR6, PARD3, PATL2, PAX6, PCDHGA8, PCDHGB4, PCED1A, PCED1B, PCLAF, PCSK4, PDCD4, PDE4B, PDE6G, PDE7B, PDGFRB, PDIA4, PDIA5, PDLIM4, PDPN, PER1, PEX5L, PHETA1, PHLDA1, PHLDB1, PIGV, PIGW, PIK3AP1, PIK3IP1, PIK3R6, PINK1, PIPOX, PIR, PKD2, PKMYT1, PLA2G6, PLAC8, PLBD1, PLCH1, PLCXD2, PLD4, PLK1, PLK3, PLK4, PLOD2, PLSCR1, PLXNA4, PMEPA1, PMF1-BGLAP, POC1B, PODXL2, POGLUT2, POGLUT3, POLQ, POLR3G, POLR3H, POPDC2, POU3F1, PPARG, PPM1H, PPM1M, PPP1R1C, PPP1R9A, PPP2R2B, PRAG1, PRDM1, PRDX4, PROB1, PRR33, PRRT4, PRSS21, PRSS23, PSD, PSMC3IP, PTGER2, PTGER3, PTH2R, PTMS, PTPRB, PTPRCAP, PTPRK, PTPRO, PTX3, PVR, PXDN, PYHIN1, QPCT, RAB13, RAB30, RAB3D, RAB7B, RAB9A, RAG1, RAG2, RAI14, RAMP1, RARA, RASA3, RASGEF1A, RASGEF1B, RASGRP2, RASSF4, RBKS, RBMS2, RBPMS2, RCAN2, RCBTB2, RDH10, RECQL4, REL, RFC3, RFLNB, RFX2, RFX3, RGCC, RGPD1, RGPD2, RILP, RNASE4, RNF125, RNF152, RNF157, RNF19B, RORC, RPP25, RPS6KA5, RSPH3, RTN1, S100A13, SAMHD1, SAPCD2, SARDH, SCARB1, SCIMP, SCML4, SCN2A, SCUBE3, SEC14L2, SEC24D, SEC61A1, SEPTIN4, SEPTIN9, SERPINB2, SERPINE1, SERPINF1, SERPINH1, SESN1, SESN3, SETBP1, SFXN1, SGCB, SGK1, SGSH, SH3BP5, SHTN1, SIPA1L2, SIT1, SKA1, SLAMF1, SLC15A3, SLC16A13, SLC16A3, SLC19A1, SLC1A5, SLC25A15, SLC25A22, SLC27A2, SLC28A3, SLC30A4-AS1, SLC38A5, SLC39A14, SLC39A7, SLC4A10, SLC67A1, SLC75A1, SLCO2B1, SLFN11, SLFN13, SLIT1, SMAD3, SMARCD3, SMC1B, SMPD3, SMPDL3A, SMS, SNAP25, SNCA, SOCS2, SORL1, SOX4, SPACA9, SPATC1, SPECC1, SPINK2, SPNS3, SPON2, SPTAN1, SPTBN1, SPTSSB, SRD5A1, SRGAP3, SRPRB, SSBP2, SSR1, SSR3, ST14, ST3GAL6, ST8SIA6, STAG3, STAT5A, STEAP1, STIL, STIP1, STRIP2, STX3, SULF2, SURF4, SUSD1, SYNPO2, SYP, SYT15, SYTL3, TAMALIN, TCEAL4, TCF19, TCF7, TCF7L2, TCP11L2, TEDC2, TENT5C, TESC, TET1, TET3, TFEB, TGFB1, TGFBI, TGM5, THBS1, THBS3, TIAM2, TIFAB, TIGD6, TIGIT, TIMP3, TJP2, TK1, TLCD3A, TLR9, TMEM107, TMEM163, TMEM200A, TMEM201, TMEM229B, TMEM255A, TMEM273, TMEM52B, TMEM54, TMEM80, TMEM86A, TMEM88, TMEM91, TNFRSF21, TNFRSF6B, TNFSF10, TNFSF11, TNFSF12, TNFSF14, TNIP1, TONSL, TOR4A, TP53I3, TPM2, TPM4, TPRG1, TRAT1, TRIM22, TRIM9, TRPV1, TRPV6, TSC22D3, TSHZ3, TSPAN7, TTBK1, TTC7B, TTLL7, TUBB3, TUFT1, TUSC1, TWSG1, TXNDC5, UBASH3A, UBD, UCHL1, UGT3A2, UGT8, VANGL1, VASH1, VCAM1, VIPR1, VNN1, VNN2, VSIR, WDR76, WDSUB1, WHRN, WNT11, WT1, XCL1, XCL2, XRCC2, XYLT1, YPEL3, YPEL4, ZACN, ZBED2, ZBED3, ZBTB18, ZBTB20, ZBTB22, ZBTB26, ZBTB32, ZC2HC1C, ZDHHC18, ZFHX2, ZFP14, ZGRF1, ZKSCAN7, ZNF10, ZNF165, ZNF226, ZNF234, ZNF257, ZNF280B, ZNF34, ZNF366, ZNF367, ZNF385A, ZNF419, ZNF423, ZNF443, ZNF462, ZNF530, ZNF541, ZNF543, ZNF618, ZNF683, ZNF704, ZNF711, ZNF724, ZNF773, ZNF821, ZNF827, ZNRF1, ZP3, ZSCAN2, ZSWIM1, ZWINT
